Paper: PMC11749670
Gene lists read by software from the paper's tables and supplementary files (Rummagene). Names were converted to human gene symbols, whatever the organism studied; row order is not kept.

Column: jitc-13-1-s006.pdf-5-Antibody
Genes (10): CD86, PGAM5, MFN2, GAPDH, TLR9, MFN1, OPA1, MRC1, CD8A, CCL2

Column: jitc-13-1-s006.pdf-8-Live_Dead
Genes (5): GZMB, CD86, MRC1, CD8A, PTPRC
